Paper: PMC13724391
Gene lists read by software from the paper's tables and supplementary files (Rummagene). Names were converted to human gene symbols, whatever the organism studied; row order is not kept.

Column: Table1.xlsx-Table_S3_Genes-gene; Table1.xlsx-Data_S1_Gene_Map-gene
Genes (98): ADRA1A, ADRA1B, ADRA1D, ADRA2A, ADRA2B, ADRA2C, ADRB1, ADRB2, ADRB3, AVPR1A, AVPR1B, CHRM1, CHRM2, CHRM3, CHRM4, CHRM5, CHRNA1, CHRNA3, CHRNB1, CHRNB4, CHRND, CHRNE, CHRNG, CRHR1, CRHR2, DRD1, DRD2, DRD3, DRD4, DRD5, GABBR1, GABBR2, GABRA1, GABRA3, GABRA4, GABRA5, GABRA6, GABRB1, GABRB2, GABRB3, GABRD, GABRE, GABRG1, GABRG2, GABRG3, GABRP, GABRQ, GABRR1, GABRR2, GABRR3, GLRA1, GLRA2, GLRA3, GLRB, GRIA1, GRIA2, GRIA3, GRIA4, GRIK1, GRIK2, GRIK3, GRIK4, GRIK5, GRIN2A, GRIN2B, GRIN2C, GRIN2D, GRIN3A, GRM1, GRM2, GRM3, GRM4, GRM5, GRM6, GRM7, GRM8, HTR1A, HTR1B, HTR1D, HTR1E, HTR1F, HTR2A, HTR2B, HTR2C, HTR3A, HTR3B, HTR3C, HTR3D, HTR3E, HTR4, HTR5A, HTR6, HTR7, NPY1R, NPY2R, NPY5R, NR3C1, NR3C2

Column: Table1.xlsx-Table_S4_Robustness-gene
Genes (6): AVPR1A, AVPR1B, CRHR1, CRHR2, NR3C1, NR3C2
